Gene lists read by software from the paper's tables and supplementary files (Rummagene). Names were converted to human gene symbols, whatever the organism studied; row order is not kept.

Genes (5): ATM, BRCA1, BRCA2, CHEK2, PALB2
Column: 41523_2020_Article_214.nxml--Gene
Caption: available for the five tumor markers described above for tumors of 871 of the 1**3**  Tumor subtypes of CBCS patientsaBRCA1BRCA2PALB2CHEK2ATMOther geneNo mutationTotal

Paper: PMC7820260
